Paper: PMC8379792
Gene lists read by software from the paper's tables and supplementary files (Rummagene). Names were converted to human gene symbols, whatever the organism studied; row order is not kept.

Column: 12864_2021_Article_7918.nxml--TF
Caption: and primary tumor (PT=408) of Stomach adenocarcinoma (STAD). The TFs-HRi are shown in Table **2**  List of TFs-HRi from TCGA-STAD analysis. Here we have the Transcript Factors (TF) found as playing an important role in the given comparison. Also shown is the mean of expression (avgexpr) for each TF, in addition to the values of the metrics RIF1 and RIF2. Finally, freq.NT and frep.TP columns represent the frequency of appearance of the given TF in each condition, with freq.diff being the difference between these frequencies. A positive difference means that TF plays an important role in the reference condition in the NT case, whereas a negative difference means that TF plays an important role in the condition TPSETD3HOXB3RNF115TOX4ASCL2FOXA1SOX4CSDE1TEAD3VEZF1TERF1RBBP7BBXECDSPDEFTULP3TRIM16ZBTB7CNFX1TP53NFE2L3TSC22D4AFF4ELF1VTNADNP2KLF4CDC5LKLF6PER1MYCLYARHMGB2MAFBE2F3SSRP1MAF
Genes (37): ADNP2 ELF1 VEZF1 ZBTB7C RBBP7 MYC TERF1 CSDE1 MAF VTN LYAR KLF4 TP53 TRIM16 SPDEF HMGB2 MAFB TSC22D4 HOXB3 BBX SOX4 AFF4 TOX4 KLF6 SETD3 ECD SSRP1 RNF115 CDC5L TULP3 NFX1 FOXA1 E2F3 PER1 TEAD3 ASCL2 NFE2L3
